Gene lists read by software from the paper's tables and supplementary files (Rummagene). Names were converted to human gene symbols, whatever the organism studied; row order is not kept.

Genes (11): WNT8A WNT10A WNT3A WNT9A WNT4 WNT5A WNT9B WNT5B WNT7B WNT6 WNT7A
Column: 41420_2025_2521_MOESM1_ESM.pdf-2-WNT3

Paper: PMC12085647
